Paper: PMC4930769
Source: Rummagene, which extracts columns of genes from supplementary tables. Genes are given as human symbols even where the study used another organism, and not in the table's order.

Column: 13238_2016_279_MOESM1_ESM.docx-0-Gene
Caption: Supplementary material 1 (DOCX 1259 kb)
Genes (27): EIF2A, EIF3C, EIF3E, EIF4B, EIF4G1, EIF4G2, EIF5B, RPL14, RPL15, RPL18A, RPL19, RPL23A, RPL24, RPL26, RPL28, RPL34, RPLP0, RPLP2, RPS10, RPS17, RPS2, RPS27, RPS3, RPS3A, RPS6, RPS8, RPS9

Column: 13238_2016_279_MOESM1_ESM.docx-1-Gene
Caption: Supplementary material 1 (DOCX 1259 kb)
Genes (20): RPL14, RPL15, RPL18A, RPL19, RPL23A, RPL24, RPL26, RPL28, RPL34, RPLP0, RPLP2, RPS10, RPS17, RPS2, RPS27, RPS3, RPS3A, RPS6, RPS8, RPS9

Column: 13238_2016_279_MOESM1_ESM.docx-2-Gene
Caption: Supplementary material 1 (DOCX 1259 kb)
Genes (7): EIF2A, EIF3C, EIF3E, EIF4B, EIF4G1, EIF4G2, EIF5B

Column: 13238_2016_279_MOESM1_ESM.docx-3-Gene
Caption: Supplementary material 1 (DOCX 1259 kb)
Genes (42): ATAD3A, CKMT1A, DDX18, DDX27, DDX50, DDX54, DKC1, EIF2S2, EIF2S3, EIF5, FARSB, FMR1, FXR1, FXR2, GNL3, GRWD1, HMMR, HNRNPD, HP1BP3, IQGAP1, NAT10, NEMF, NONO, NOP56, NOP58, NSUN2, PA2G4, PES1, POLRMT, RBM28, RRP1B, RSL1D1, RTCB, SERBP1, SND1, SRP68, SRP72, STAU1, TRIM25, TUBB6, UPF1, YBX1
